Paper: PMC11804921
Source: Rummagene, which extracts columns of genes from supplementary tables. Genes are given as human symbols even where the study used another organism, and not in the table's order.

Column: PCN-78-712.nxml-Table_2-Gene; PCN-78-712.nxml-Table_4-Gene; PCN-78-712-s001.docx-2-Associated_SNPs_4; PCN-78-712-s001.docx-3-Associated_SNPs_4; PCN-78-712-s001.docx-4-Gene
Genes (8): PDGFB, PTPRM, ZNF618, DAB1, UGT8, ZNF572, DOCK2, DIRAS2

Column: PCN-78-712-s001.docx-0-Gene; PCN-78-712-s001.docx-1-Gene
Genes (6): DAB1, UGT8, PDGFB, ZNF572, PTPRM, DOCK2

Column: PCN-78-712-s001.docx-6-Overlaps_with_the_present_study
Genes (5): UGT8, DOCK2, DAB1, DIRAS2, PTPRM
